Paper: PMC4878813
Source: Rummagene, which extracts columns of genes from supplementary tables. Genes are given as human symbols even where the study used another organism, and not in the table's order.

Column: pone.0156132.s005.xls-S1_Table_txt-Gene_symbol
Caption: belong to known genes, but do not overlap any annotated exons (n = 249, **S1 Table**)  Candidate novel exons in known genes.Candidate novel exons in known genes predicted from Illumina Body Map RNA-seq data (see Methods).(XLS)  Click here for additional data file
Genes (216): ABCD3, ABLIM1, ABLIM2, ACAP2, ACTN4, ADA2, ADAM28, ADAMTS9, ADGRF5, AFAP1L2, AHRR, AKAP9, ANK2, ANXA1, ANXA5, AQP7, ARHGAP10, ASXL1, ATAD1, ATAD2, ATP5F1B, ATXN2, BBLN, BICC1, BRK1, C16orf89, C5AR1, C9, CARMIL1, CBR4, CCDC110, CCDC83, CD300LG, CD48, CD58, CDC16, CFH, CFLAR, CLASP2, CLDND1, CLK2, CLN5, CNTRL, COBL, COX7B, CSDE1, CSRNP2, CTNNAL1, CYP2B6, CYP3A4, DDHD1, DNAJA1, DNAJC13, DPY19L2, DPYS, DST, ECHS1, EHBP1L1, EML1, EPS15L1, ESYT2, EXOC1, FAM222B, FBXO31, FFAR2, FGD2, FGF7, FGL1, FHL5, FHOD1, FHOD3, GATAD1, GNB1, GTF2H2, HNRNPLL, HSPG2, IBTK, IFNAR2, IGBP1, IL33, ILRUN, INPP4B, INSIG1, IQGAP1, IWS1, KCMF1, KCNJ16, KIAA0232, KIDINS220, KIF13A, KIFAP3, KMT2C, LAMA2, LMBRD1, LNPK, LRRFIP1, MADD, MALT1, MANBA, MAP2K5, MAP4, MAP4K5, MAST3, MBNL1, MFGE8, MITD1, MLXIP, MMD, MORN5, MYBPC1, MYH11, MYH9, MYOM2, MYOZ2, NCOA7, NEDD4L, NETO1, NFU1, NRDC, NTS, NUP43, PATL1, PCM1, PCNT, PDGFRB, PHC2, PIK3CD, PKIA, PKP4, PLEKHM2, PPFIA2, PPP1R12A, PPP1R1A, PRIMPOL, PRKCA, PSAP, PTEN, PTP4A3, PTPN12, PXDC1, R3HDM2, RAE1, RALGAPA2, RALGAPB, RANBP2, RAP1A, RASL12, RBCK1, RBP7, RBPMS, RHOJ, RILPL1, RNF13, RNF185, RNGTT, ROCK2, RTRAF, RUNDC1, RYR2, SAE1, SAXO6, SDHAF4, SENP7, SERPINF1, SERPINF2, SLC12A7, SLC22A1, SLC25A36, SLC39A14, SLC40A1, SLC6A16, SMC6, SMCHD1, SMDT1, SNAP23, SORBS1, SPMIP3, SPTAN1, SRGAP2B, SRL, STRN4, STX18, SVIL, TAF5L, TAGLN, TAP2, TASOR2, TESK2, TESPA1, TF, TG, THRAP3, TLN1, TMEM176B, TNNT2, TNS1, TOR1AIP2, TPO, TRAK1, TRPM7, TSPAN15, TTL, U2AF1, UBA1, UBAP2L, UBR3, UCKL1, UGT2B7, USP25, USP54, WHAMM, YBX3, ZC3H11A, ZMYM2, ZNF600, ZRANB1
